Source: Rummagene, which extracts columns of genes from supplementary tables. Genes are given as human symbols even where the study used another organism, and not in the table's order.

Genes (7): CRLF2, IL2RG, IL7, IL7R, JAK1, JAK3, TSLP
Column: 12979_2015_48_MOESM1_ESM.xlsx-Table_S1-Table_S1_Linear_regression_results_of_gene_expression_of_offspring_from_long-lived_individuals_compared_to_controls_adjusted_for_blood_cell_numbers

Paper: PMC4642670
